Gene lists read by software from the paper's tables and supplementary files (Rummagene). Names were converted to human gene symbols, whatever the organism studied; row order is not kept.

Genes (217): C11orf24, PLAUR, SERPINB8, ENOSF1, TFPI2, SPMIP4, CMTM7, KCNS3, INHBA, SERINC2, DUSP10, UNC5B, KIAA0825, ADAMTS4, WNT1, FCRLA, LRRC15, LHFPL3, CRYAA, TICRR, CFAP100, GBP3, TNK2, ITPKB, IL1A, RHBDF1, FAM89A, ERBIN, CYP51A1, STK31, BCHE, CD9, THAP6, STC1, FOLH1, RYBP, LRRFIP2, COMMD3, TNFRSF12A, ORMDL2, SPRY4, GNG12, NKX2-2, NPC2, TDP1, PGAP1, TP53, RNF128, WTAP, KLK6, CMTM3, DIRAS3, CD47, ERAP1, ISG20, SVIL, GALR1, C10orf95, MMP19, VGF, RPL22L1, TMEM185B, TTC13, GNG8, HLA-G, ATF3, VLDLR, CTSC, DKK1, GSTT2, TIMP2, CCDC54, HAS2, MUC3B, PBX3, PDPN, BOLA2, PTPN13, MPC1, SLC50A1, OIP5, LY96, SHANK2, ZNF429, KLF3, DUSP15, ACP1, NKX6-2, RBP7, CNDP1, CYB561D1, TXN, NKX6-1, PCDHB2, ZNF121, TPCN2, SH3D19, ROBO1, CITED1, GJB3, CDH6, LCTL, CPB1, HLA-C, COPZ2, DDI2, SLC26A6, GLIS2, AZGP1, AHR, TSGA10, GPD1, AMPD3, DMRT2, COL22A1, CYP19A1, NRP2, MYO5B, MYOZ2, ADAMTS18, PBX4, TMEM37, ALK, CENPQ, FCMR, SYNE3, ADAM9, SLITRK6, DMBT1, GNG7, SEMA3C, ZBTB44, BAZ1A, SLC4A2, PRUNE2, UGT2A1, ADAM19, ANXA2, PLB1, DHH, AASS, SLC7A14, ATXN2L, DCBLD2, KRT77, RFWD3, TIMP1, IGFL2, CEP162, ZNF572, AGRN, SH3BP5, CCL13, BACE2, POSTN, MPIG6B, SLC17A9, CA2, DCAF13, MAG, VEZF1, NAIF1, EFHB, PCDHGB7, CAPZA1, PDE4B, DHRS1, LLGL1, SH3PXD2B, FBXO31, DDR1, CYB5R2, MDK, RAB38, ALG8, APPL2, FGF19, CDC42SE1, SERPINE1, CCNE2, PFN1, CD44, GATAD1, GOLGA4, PCSK6, PTHLH, CACNA1S, FABP5, ATP6V0B, ALDH1A3, SLC35D2, HSD17B3, CXADR, GRIK2, STRADB, EPCAM, NAALADL2, RRAS2, NGFR, SH3RF2, GPAT3, RRP15, PACC1, ANKS1B, DUSP21, ATP6V0A2, BCAT1, HACD1, LRATD2, ELF1, EMILIN2, CAV2, SYNGR1, CROT, CRYBA1, HMG20B, RASGEF1B
Column: pone.0114739.s001.xlsx-FDR_1_up-Unnamed_2
Caption: **S1 Table**  Results from significance analysis of global gene expression in ahNSCs compared to tissue from the adult human brain. The table includes results from Rank (1% FDR)-, pathway- and GO-analysis.(XLSX)  Click here for additional data file

Genes (397): NDRG2, AMOT, PRRG3, SCN4B, CACHD1, DUSP8, RGS20, CDK14, TIPE1, FABP6, TSPYL2, EPHB1, LMOD1, HPCAL4, HCLS1, FBXO2, PTER, SMOC2, KCNN3, SLA, RET, PAPLN, ADCY4, ASIC2, EEF1A2, ASS1, GRM1, PTH1R, PPP2R2C, NEUROD2, FCGR2B, CFH, PTCHD1, CEBPA, PLXNA4, KCTD1, RAB26, SORCS1, TPD52L1, HIGD1B, RGS5, MAP3K15, ZNF385B, RNF150, PLA1A, TAGLN, CAMKK2, ITGA8, TAC3, SLC25A18, SSTR2, ABCG2, MICU3, PRICKLE1, CASKIN1, ATP1A3, BEX5, CDH18, ADGRL2, STARD8, SNPH, LHX2, NRXN1, FMN2, NTRK2, ADIRF, TP53I11, CYP26B1, ADARB1, ADH1B, RTN2, CCDC80, FAM81A, PODXL, ICA1, MACROD2, NKAIN3, HIPK1, CYFIP2, PTPRB, PDE1B, PSD2, NBEA, APOL2, MT1A, TBC1D4, ECE2, ABR, PPP3CA, TNFSF10, SORBS2, SLC2A5, IGF1, TGM2, GIMAP4, PLSCR4, CGNL1, HPRT1, SYT13, PDE4A, FBXW7, CHST15, AHNAK, BAIAP3, CADM3, PPP3CB, NSF, RIPOR2, MATK, FOXC1, ENKUR, RBFOX1, IFI27, DENND3, UNC13A, TBR1, SEZ6, MECOM, RGS7, ASXL3, BIN2, S100A12, FLT1, ECRG4, OMD, AHCYL1, HPCA, PIP5K1B, OAS2, PDLIM1, CD83, GRM3, APBB1IP, BCAR3, ANXA6, STMN3, CD14, SHROOM3, DRC11, CLSTN3, GFOD1, MRTFB, ATP2B2, IGFBP6, APBA2, KCNA5, PRKAR2B, LRRC2, CREB3L3, MAP3K5, CACNB2, KCNC1, PAX6, RCSD1, ACTG2, CLSTN2, MAPK10, KIF6, KLHL1, BTBD9, ZMAT4, NR2E1, ESRRG, GPM6A, RSPO2, CXCL14, CPNE5, KCNB1, CYB561, TNXB, AQP9, INHBB, WFDC1, TM4SF18, MICAL2, CDS1, CASQ1, SERPINA1, ARHGEF7, USP46, ARHGAP32, TOX2, RIT2, CLDN10, GALNTL5, NDRG4, NREP, PLA2G7, COX7A1, TCF7L2, ALDH4A1, ANKRD29, RASIP1, CHGA, HES1, ZBTB16, FSTL4, TCERG1L, CAVIN2, TMTC1, SCN2B, GLS, SEMA3G, CAMK1G, PPP1R1A, KIAA0319, GRM8, KIT, MYCT1, SYT7, NETO1, SLCO2A1, CSRNP3, MTARC2, STXBP1, PPL, SLC2A3, STK32C, SLC60A1, GNG3, POLN, CYBB, RNF144B, SPTSSB, MAP2, PFKP, NOSTRIN, SPAG1, TLR2, JAG2, EDN1, NEBL, HACD4, MGAT4C, GATA2, FGD4, KCNH3, VCAM1, CMIP, FOXF1, ACSL6, CASQ2, PPARGC1B, DDIT4L, C3, IQSEC3, FXYD1, PI4KA, PPP4R4, DOCK2, SERPING1, PRUNE2, INPP5D, POLI, GLRB, SOSTDC1, PLEKHA5, PDYN, BBOX1, VSIR, ACVRL1, TLN2, OAS1, SHC3, ADGRL4, CTNNA2, PPARGC1A, GPR143, TGFBR3, MX1, NEUROD6, SLC4A10, NCAM1, ATRNL1, MPPED2, NUDT11, RTN1, KCNH5, RNASE6, CCDC7, KCNV1, PRSS3, P2RY14, ALAS2, NCDN, HCN1, KCNC4, RUNDC3B, TRPM3, HCK, CDH7, GPR162, PRKCH, LTF, PSD, PALM, NECAB2, GLS2, SMPX, SPMIP6, ACSBG1, CNTN3, RSPH1, MCTP1, CREG2, SMCO4, PLEKHA6, ZDHHC21, STAT6, RAB6B, KRTAP3-1, DOC2A, ADCYAP1, LRFN2, KDR, CAMK2G, CLEC3B, IPCEF1, IFITM1, DISP2, GPC5, P2RX5, MYOM2, ENHO, ENTREP1, TRIM36, HTR1E, CLIC5, NMNAT2, CELF4, KLK7, GDAP1L1, SLC32A1, SUSD4, RGS10, GYG2, GRIA2, EPHA5, INSM2, RELN, IRX6, SLITRK5, SLC39A10, PEBP4, CYP4B1, PAK6, BHLHE40, OXR1, CHRM2, HOMER1, CELF2, PDP1, PPP1R1B, CTSH, SNAP91, ACSL5, ARHGEF9, SDR16C5, PDXK, CSGALNACT1, CNKSR2, SLC4A4, SLC4A3, B3GALT2, RBP4, VSIG4, XK, ADD2, NPTX1, C1orf21, PLPPR4, PTPN5, KLF9, GIMAP5, ADCY8, ABCB1, SYT17, PDE2A, CADPS, CLEC2L, EYA1, CACNA1G, LMO7, DIRAS2, SLC1A3, ATP2B1, GABRB3, RASL10A, RNF182, ACTN1, MAST3, SOX9, CELF5, CADPS2, SLC4A7, EGR3, FGF14
Column: pone.0114739.s001.xlsx-FDR_1_down-Unnamed_2

Genes (98): DIRAS3, TNFRSF12A, PLB1, PCSK6, CDC42SE1, GLIS2, SPMIP4, CYB561D1, DHH, ADAMTS4, GNG7, BOLA2, KCNS3, BCHE, IGFL2, PTPN13, COPZ2, GRIK2, SLC50A1, SERPINE1, PBX4, TNK2, KLK6, LRRFIP2, SH3PXD2B, KLF3, GNG8, TFPI2, DCBLD2, PLAUR, EMILIN2, ROBO1, ISG20, RBP7, SLITRK6, IL1A, DMRT2, TMEM37, GPD1, RNF128, PDE4B, HSD17B3, CD44, LRRC15, CITED1, WNT1, VEZF1, MPC1, CYP19A1, MUC3B, FCMR, ZNF429, HLA-C, MAG, AASS, SYNE3, ZNF572, HLA-G, GBP3, ITPKB, CMTM7, PTHLH, FOLH1, NRP2, CNDP1, NAALADL2, RASGEF1B, FCRLA, VLDLR, GSTT2, APPL2, PBX3, FGF19, NGFR, GJB3, CA2, SLC7A14, GNG12, TSGA10, MDK, TIMP1, ZNF121, SERPINB8, MYO5B, ADAM19, COL22A1, NKX6-1, CYB5R2, SH3D19, LHFPL3, PFN1, ADAM9, LLGL1, FABP5, GPAT3, FAM89A, UGT2A1, C10orf95
Column: pone.0114739.s001.xlsx-FDR_0_1_up-Unnamed_2

Genes (118): WNT10B, ROBO1, GABRG2, PLCB1, GRM3, RASGRP1, RRAS2, P2RY14, CACNA1I, CACNA1S, KIT, HTR1E, CREB3L3, PRKCE, GABRD, TCF7L2, NEFH, WNT1, IGF1, ATP2B2, NTRK2, GALR1, FGF9, GABRB1, PTPN5, PPP3CA, CAMK2B, PPP3CB, ARHGEF7, GRIN2C, CHRM2, GRIK2, PAK6, EFNA5, CACNA2D3, FGFR3, PRKCH, NEFL, MAPK10, PAK5, PRKG1, CYFIP2, PTH1R, DUSP10, RYR2, ACTN1, PRSS2, PAK3, HTR2A, GRIA2, SLC1A2, CACNG3, FGF13, UNC5B, GRIN2B, P2RX5, MYH11, SSTR2, CACNB4, SEMA3G, GABRB3, GRM1, DUSP8, ATP2B1, PLCB4, ATP2B3, GABRA2, ADCY1, SEMA3C, GABRA5, ADCY4, CHRM3, MECOM, FGF14, CD14, GUCY1A1, GLRB, GABRA3, PIP5K1B, ITPKA, ITPKB, PTH2R, FGF19, ADCY8, PPP1R1A, EPHA5, TNNT2, TP53, IRAG1, MAP3K5, CACNB2, NEFM, NGEF, ACTG2, CACNA1G, GABRA1, ITPR1, EPHA4, GABRB2, EDN1, PFN1, CCKBR, PDE1B, ADCY2, GNG12, ITGA8, KCNMA1, MEF2C, IL1A, CACNG2, PLXNA2, CAMK2G, EPHB1, EPHB6, ITGB2, ROBO2, GRM8, PRSS3
Column: pone.0114739.s001.xlsx-Pathways-Unnamed_1

Genes (69): ALDH1A3, PLAUR, CDC42SE1, TIMP1, MMP19, UNC5B, PDPN, ADAM9, TNFRSF12A, SERPINE1, ROBO1, CAV2, PBX3, ALK, PCDHB2, WNT1, DMRT2, KLK6, DHH, STC1, ADAMTS4, CRYBA1, FABP5, FGF19, MAG, HACD1, CITED1, GLIS2, VGF, SVIL, NRP2, MDK, PTHLH, TP53, CD9, PLXNB3, NKX6-1, POSTN, NKX2-2, GNG8, IL1A, CTSC, NKX6-2, SLITRK6, LLGL1, CACNA1S, CA2, RYBP, PFN1, INHBA, SH3D19, KLF3, HSD17B3, SEMA3C, GJB3, VLDLR, TIMP2, CRYAA, CXADR, BACE2, SPRY4, DKK1, ITPKB, CD44, AGRN, ERBIN, ANXA2, NGFR, DMBT1
Column: pone.0114739.s001.xlsx-GO-Unnamed_2

Paper: PMC4267785
